Gene lists read by software from the paper's tables and supplementary files (Rummagene). Names were converted to human gene symbols, whatever the organism studied; row order is not kept.

Genes (12): HSD17B8, PSORS1C1, HLA-DPB1, BTNL2, MICB, SYNGAP1, HLA-DQB2, HLA-DRB5, HLA-DPA1, MICA, HLA-DRA, HLA-DOA
Column: JPN3-81-587-s001.xlsx-Hoja1-Unnamed_2

Genes (11): RNF39, ZKSCAN4, ITPR3, ZSCAN23, ZFP57, ZNF165, MPI, DEMA1, HLA-C, VARS2, TRIM26
Column: JPN3-81-587-s006.xlsx-Hoja1-Unnamed_4

Genes (31): TCF19, ZSCAN26, HLA-E, HLA-B, TAP2, LY6G5B, HLA-DRB5, PFDN6, HLA-DQB2, HLA-G, PSMB9, DDX6, WDR46, ZFP57, RPP21, MICA, HLA-DQB1, BTN3A2, MICB, ULK3, IL33R, LY6G5C, ZSCAN23, VARS2, HLA-DRB1, HLA-F, HLA-DRB4, HLA-C, HLA-DPA1, HLA-A, HLA-DQA1
Column: JPN3-81-587-s004.xlsx-Hoja1-Unnamed_3

Genes (16): TAPBP, BAK1, HLA-DQA1, HLA-DQB1, MICB, PRRC2A, HLA-DPA1, LST1, HLA-DRB1, HLA-DOA, HLA-DRB4, HLA-B, HLA-DQB2, HLA-C, DAXX, HLA-DRB5
Column: JPN3-81-587-s007.xlsx-Hoja1-Unnamed_3

Paper: PMC12408947
